Paper: PMC10957394
Source: Rummagene, which extracts columns of genes from supplementary tables. Genes are given as human symbols even where the study used another organism, and not in the table's order.

Column: mmc1.pdf-1-Gene; mmc2.pdf-28-Gene
Genes (14): CTSV, SYP, SOX11, CD274, LY75, HPRT1, KCNIP3, MYOG, CLDN3, SOX2, CLDN4, ASCL1, FOXN1, CD74

Column: mmc2.pdf-2-Unnamed_1
Genes (5): LIFR, IFITM3, CD34, ITGA6, BCAM
